Paper: PMC6616564
Source: Rummagene, which extracts columns of genes from supplementary tables. Genes are given as human symbols even where the study used another organism, and not in the table's order.

Column: 41598_2019_Article_46346.nxml--Enzymes
Caption: other KDM5 family members. Ryuvidine inhibited KDM5A, B, and C with different efficiencies (Table **2**)  Specificity of ryuvidineKDM5AKDM5BKDM5CLSD1LSD2
Genes (5): KDM1A, KDM1B, KDM5A, KDM5B, KDM5C
